Source: Rummagene, which extracts columns of genes from supplementary tables. Genes are given as human symbols even where the study used another organism, and not in the table's order.

Genes (5): MBNL1, RPL8, GAPDH, RSAD2, TUB
Column: 41598_2024_82651_MOESM7_ESM.xlsx-Names-Wieczorek_2013

Paper: PMC11682138
